Gene lists read by software from the paper's tables and supplementary files (Rummagene). Names were converted to human gene symbols, whatever the organism studied; row order is not kept.

Genes (6): ATM KRAS POLE PPP2R1A PTEN TP53
Column: 13000_2023_Article_1358.nxml--Unnamed_0
Caption: cases. Only fusions involving different protein-coding genes in ≥ 10% of reads were reported. 1**3**  The frequency of mutations in selected genes in 100 primary ovarian clear cell carcinomas compared to the literatureGenePOLEARID1A*PIK3CA*KRASTP53ATMPPP2R1APTEN

Genes (154): ABRAXAS1 ACTN1 AKT1 AKT2 AKT3 ALK ARID1A ARID1B ARID2 ATM ATP5F1B ATR B2M BAP1 BARD1 BCOR BRAF BRCA1 BRCA2 BRIP1 C11orf65 C12orf43 CAMTA1 CCNB3 CCND2 CCND3 CDH1 CDK4 CDKN2A CHEK1 CHEK2 CIC CSF1 CTNNB1 CYP19A1 DAXX DDR2 DICER1 DNMT3A EGFR ELK1 EPC1 ERBB2 ERBB3 ERBB4 ERCC3 ERG ESR1 ESR2 EWSR1 EZH2 FBXW7 FGFR1 FGFR2 FGFR3 FGFR4 FH FOS FOSB FOXL2 FOXO1 FUS GLI1 GNA11 GNAQ GNAS GRB2 H3-3A H3-3B H3-5 H3C2 HDAC2 HMGA2 HNF1A HNF1B HPRT1 HRAS IDH1 IDH2 INSL6 JAK1 JAK2 JAZF1 KDR KIT KRAS LRRC56 MAP2K1 MAP2K2 MAP2K4 MAPK1 MAPK3 MDM2 MDM4 MEAF6 MET MITF MRE11 MRTFB MTOR MYC MYOD1 NBN NCOA1 NCOA2 NF1 NOTCH1 NR4A3 NRAS NRG1 NTRK1 NTRK2 NTRK3 NUTM1 OGA OSGIN2 PALB2 PAX3 PDGFB PDGFRA PHF1 PIK3CA PLAG1 POLE POLQ PPM1D PPP6C PRKCA PRKCB PRKCD PTEN RAD51B RAF1 RB1 RET ROS1 SF3B1 SMAD4 SMARCA4 SMARCB1 SNAPC5 SS18 STAT6 TCF12 TFE3 TFG TP53 TSPAN31 USP6 VCP VGLL2 YAP1 YWHAE ZNF18
Column: 13000_2023_1358_MOESM3_ESM.xlsx-Raw_RPKM_data-mRNA_case_number
Caption: Supplementary Material 3

Genes (146): ABRAXAS1 ACTN1 AKT1 AKT2 AKT3 ALK ARID1A ARID1B ARID2 ATM ATP5F1B ATR B2M BAP1 BARD1 BCOR BRAF BRCA1 BRCA2 BRIP1 CAMTA1 CCNB3 CCND2 CCND3 CDH1 CDK4 CDKN2A CHEK1 CHEK2 CIC CSF1 CTNNB1 CYP19A1 DAXX DDR2 DICER1 DNMT3A EGFR ELK1 EPC1 ERBB2 ERBB3 ERBB4 ERCC3 ERG ESR1 ESR2 EWSR1 EZH2 FBXW7 FGFR1 FGFR2 FGFR3 FGFR4 FH FOS FOSB FOXL2 FOXO1 FUS GLI1 GNA11 GNAQ GNAS GRB2 H3-3A H3-3B H3-5 H3C2 HDAC2 HMGA2 HNF1A HNF1B HPRT1 HRAS IDH1 IDH2 JAK1 JAK2 JAZF1 KDR KIT KRAS MAP2K1 MAP2K2 MAP2K4 MAPK1 MAPK3 MDM2 MDM4 MEAF6 MET MITF MRE11 MRTFB MTOR MYC MYOD1 NBN NCOA1 NCOA2 NF1 NOTCH1 NR4A3 NRAS NRG1 NTRK1 NTRK2 NTRK3 NUTM1 OGA PALB2 PAX3 PDGFB PDGFRA PHF1 PIK3CA PLAG1 POLE POLQ PPM1D PPP6C PRKCA PRKCB PRKCD PTEN RAD51B RAF1 RB1 RET ROS1 SF3B1 SMAD4 SMARCA4 SMARCB1 SS18 STAT6 TCF12 TFE3 TFG TP53 USP6 VCP VGLL2 YAP1 YWHAE
Column: 13000_2023_1358_MOESM3_ESM.xlsx-Differential_exp_of_two_groups-mRNA
Caption: Supplementary Material 3

Genes (23): AKT3 CCND2 CDH1 CTNNB1 DDR2 ELK1 ERBB2 ERBB3 ESR2 FGFR3 FOS FOSB FOXL2 GLI1 H3C2 HNF1B JAK2 KIT NR4A3 PDGFRA PHF1 POLQ YAP1
Column: 13000_2023_1358_MOESM3_ESM.xlsx-Norm_expression_of_selected-case_number
Caption: Supplementary Material 3

Paper: PMC10259037
